Gene lists read by software from the paper's tables and supplementary files (Rummagene). Names were converted to human gene symbols, whatever the organism studied; row order is not kept.

Genes (10): GMEB2, TENM4, POGLUT1, VSIG10, SHISA9, FOXR1, AFAP1L2, SCN9A, TIMMDC1, SGIP1
Column: main.nxml--Gene
Caption: rs201682692, rs72669494, rs2199291, rs73134074, rs57168946, rs1000960, rs11539377, rs143596619, rs56195264, rs7192086, rs45602538, rs73365341, and rs9668527 (**Supplementary Table 2**)  Exome Array Results for CHB to ControlControlSCN9ANONE, NONESGIP1CCSER1,GRID2GMEB2TIMMDC1TENM4NONEPOGLUT1SHISA9FOXR1AFAP1L2VSIG10

Paper: PMC6409437
